Source: Rummagene, which extracts columns of genes from supplementary tables. Genes are given as human symbols even where the study used another organism, and not in the table's order.

Genes (8): VDR NR4A1 NR3C1 ESR1 PGR AR NR1H4 RORA
Column: fimmu-11-594433.nxml--Nomenclature
Caption: for disease-exacerbating NRs could be employed to relieve asthma in a synergistic way (43) (**Table 1**)  List of nuclear receptors (NRs) and their effect on asthma pathogenesis along with information about natural/dietary and FDA approved ligands (agonists for protective NRs: green colored and antagonists for exacerbating NRs: red colored)NR3C1NR1I1NR3C4NR1B1/NR2B1NR1C1, NR1C3NR4A1NR1H4NR3A1NR3C3NR1H3, NR1H2NR1F1

Paper: PMC7870687
